Paper: PMC4771175 (part 10 of 21)
Source: Rummagene, which extracts columns of genes from supplementary tables. Genes are given as human symbols even where the study used another organism, and not in the table's order.

Column: pcbi.1004765.s016.xlsx-A_Reactome_gene_lists-Unnamed_77
Genes (215): ACSM4, AKR1C4, ALOX12B, ARSJ, ASB12, ASIC1, ATP8B3, BDKRB2, BUB1, C8A, CAMK2A, CBX2, CCL16, CCR7, CD207, CDKN1B, CDKN2A, CHMP2A, CHUK, CLTCL1, CLU, COL6A3, COPZ1, COX11, CPAP, CX3CL1, CYP4A22, DUSP4, DUSP5, DUSP9, DYNC1I2, EDN2, EIF4G3, ELOVL3, EXOC5, FANCB, FGA, FGF1, FGF10, FGF16, FGF17, FGF19, FGF2, FGF23, FGF3, FGFR3, FMNL3, FMO3, FOXO1, FRS2, FRS3, G6PC2, GABBR1, GABRA1, GCDH, GNAI2, GNB5, GNG2, GNG7, GRIN2A, GRIN2D, H2AC18, H2BC13, H2BC14, H2BC3, HAVCR2, HBEGF, HLA-B, HRAS, HS3ST3A1, IFNAR2, IGH, KCNK3, KGD4, KIF2A, KIF3A, KIRREL1, KLHL12, MAN2A1, MC4R, MDM2, MED16, MMP8, MORF4L2, MRPS34, MRPS35, MUC3B, MYH2, MYO9A, NCOR1, NDUFA12, NDUFB4, NDUFV3, NEDD4L, NELFCD, NFKB1, NMT1, NRG4, NUP43, NUP58, NUP85, NUP88, OR1C1, ORC2, P4HB, PAK2, PCBP2, PCM1, PDGFA, PGS1, PIK3CD, PKMYT1, PLA2G5, PLEC, PLK1, POLE, POLR1E, POLR1F, POLR2C, POLR2G, POLR2L, PPP1CC, PPP2CA, PPP2R1A, PPP2R5E, PRKAR1B, PROS1, PSMA2, PSMA3, PSMB1, PSMB4, PSMB7, PSMB9, PSMC4, PSMC6, PSMD1, PSMD11, PSMD5, PSMD9, PSME2, RAD23B, RAD52, RBBP7, RDH10, RFC2, RIPK3, RNPS1, ROR1, RPA2, RPA3, RPL15, RPL24, RPL3, RPL36A, RPL9, RPS13, RPS14, RPS20, RPS23, RPS25, RPS27A, RPS28, RPS29, RPS3A, RPS4X, SARM1, SCN1B, SELL, SF3A2, SFN, SHC1, SIN3B, SKP1, SLC16A7, SLC19A2, SLC25A2, SLC30A8, SLC44A5, SLC7A11, SMO, SNAP25, SRSF6, ST13, ST8SIA2, STAB1, STIM1, SULT2B1, SYNE1, TAP1, TBP, TCTN1, TLE1, TLR7, TLR9, TMSB4X, TNF, TNFRSF1A, TNFSF13, TNIP2, TRIB3, TRIM25, TRIO, TRMT11, TRPM5, UBA52, UBE2D1, UBE2E1, UBE2I, UBE2N, UBTF, UCK1, VEGFB, WNT2B, YWHAQ, ZNF830

Column: pcbi.1004765.s016.xlsx-A_Reactome_gene_lists-Unnamed_78
Genes (217): ACSM5, AKT1, ALOX15, ARSK, ASB13, ASIC2, ATP8B4, BRAF, BUB1B, C8B, CAMK2B, CBX4, CCL19, CCR8, CD22, CDKN2B, CENPK, CFTR, CHMP2B, CLTA, CNKSR1, COL6A5, COX14, CPD, CREBBP, CX3CR1, CYP4B1, DUSP5, DUSP6, DYNC2H1, EDN3, EGF, ELOVL4, ERBB2, EXOC6, FANCC, FGB, FGF10, FGF16, FGF17, FGF18, FGF2, FGF20, FGF3, FGF4, FGFR4, FOXO3, FRS3, FYN, G6PC3, GABBR2, GABRA2, GCLC, GNAI3, GNG10, GNG3, GNG8, GOPC, GRIN2B, H2AC20, H2BC14, H2BC15, HBEGF, HLA-C, HRAS, HS3ST3B1, IFNB1, IL17RD, ITPR1, KCNK4, KGD4, KIF2B, KIF3B, KIRREL2, KMT2D, MAN2A2, MAOA, MC5R, MED17, MMP9, MRGBP, MRPS35, MRPS5, MUC4, MYH9, MYO9B, NCOR2, NDUFA13, NDUFB5, NELFE, NFKB2, NFYA, NPEPPS, NTRK1, NUP42, NUP85, NUP93, NUP98, OCLN, OR1D2, ORC3, PAG1, PAK3, PCF11, PCNT, PCOLCE, PDGFB, PHOSPHO1, PIK3R1, PKP1, PLA2G6, PLK1, PMF1, POLE2, POLR1H, POLR2D, POLR2E, POLR2H, POM121, PPP2CA, PPP2CB, PPP2R1B, PRKAR2A, PRKCI, PSMA3, PSMA4, PSMB10, PSMB5, PSMB8, PSMC1, PSMC5, PSMD1, PSMD10, PSMD12, PSMD6, PSME1, PSME3, RAD21, RAD9A, RBX1, RDH11, RFC3, RING1, ROR2, RPA3, RPL17, RPL26, RPL30, RPL37, RPLP0, RPS14, RPS15, RPS21, RPS24, RPS26, RPS27A, RPS28, RPS29, RPS3, RPS4X, RPS4Y1, RSF1, SCN2A, SCO1, SELP, SF3A1, SF3A3, SIRT1, SKP1, SKP2, SLC16A8, SLC19A3, SLC47A1, SLC6A11, SLC7A2, SMURF1, SOCS1, SPCS1, SRPRA, SRSF7, ST8SIA3, STAB2, STX1A, SULT4A1, SUMO1, SYNE2, TAB1, TAP2, TCTN2, TLE2, TLR8, TNFRSF1B, TNFRSF21, TNIP2, TNPO1, TRAF6, TRIM26, TRMT112, TRPC3, TRPM6, TSC1, TTF1, TTN, UBA52, UBB, UBE2D2, UBE2E1, UBE2N, UBE2V2, UBTF, UCK2, VEGFC, VTN, WNT1, WNT3, WRN, YWHAZ

Column: pcbi.1004765.s016.xlsx-A_Reactome_gene_lists-Unnamed_79
Genes (209): ACSS1, AKT1S1, ALOX15B, ASB14, ASIC3, ATP9A, BRAP, BUB3, C8G, CAMK2D, CBX8, CCL20, CCR9, CD226, CDKN2C, CENPL, CHMP2A, CHMP3, CNKSR1, CNKSR2, COL6A6, COX16, CRK, CSNK1D, CXCL1, CYP4F11, DUSP6, DUSP7, DYNC2LI1, EDNRA, EGFR, ELOVL5, ERBB3, EXOC7, FANCD2, FGF1, FGF16, FGF17, FGF18, FGF19, FGF20, FGF22, FGF4, FGF5, FGG, FOXO4, FYN, G6PD, GAB2, GABRA1, GABRA3, GAL, GCLM, GET3, GNAQ, GNG11, GNG4, GNGT1, GRB2, GRIN2C, H2BC15, H2BC17, H2BC21, H2BC5, HCK, HLA-E, HRAS, HS3ST4, IFNG, IL17RD, IL2, ITPR2, KCNK6, KGD4, KIF2C, KIF3C, KIRREL3, KREMEN1, MANEA, MAOB, MED20, MRPS5, MRPS6, MSL1, MUC5AC, MYO10, NCSTN, NDUFA2, NDUFB6, NET1, NFKBIA, NFYA, NFYB, NMT1, NPS, NUP98, OR1D4, ORC4, PAFAH1B1, PCOLCE2, PDCD7, PDGFA, PDGFRA, PI4K2A, PIK3R2, PKMYT1, PLB1, PLEC, PLK4, POLH, POLR1F, POLR1H, POLR2E, POLR2F, POLR2I, POM121, PPIA, PPP1CC, PPP2CB, PPP2R1A, PPP2R5A, PRKAR2B, PRKN, PSEN2, PSMA4, PSMA5, PSMB11, PSMB6, PSMB9, PSMC2, PSMC6, PSMD10, PSMD11, PSMD13, PSMD7, PSME2, PSME4, PVR, RAD9B, RANBP2, RDH12, RFC1, RFC4, RNF2, RPA4, RPL18, RPL26L1, RPL31, RPL37A, RPLP1, RPS15, RPS15A, RPS23, RPS25, RPS27, RPS27A, RPS29, RPS3, RPS3A, RPS4Y1, RPS5, RPS6KA1, RUVBL1, SCN2B, SCO2, SELPLG, SF3A2, SF3B1, SLC17A1, SLC23A1, SLC47A2, SLC6A12, SLC7A3, SMARCA5, SMURF2, SPCS2, SRPRB, SRSF9, ST8SIA6, STXBP1, TAB1, TAB2, TAPBP, TCTN3, TERF1, TLE3, TLR9, TNFRSF25, TP53BP1, TPMT, TPR, TRAF6, TRIM29, TRPC6, TRPM7, TSC2, TUBA4A, TYW2, UBA52, UBB, UBC, UBE2D3, UBE2V2, UMPS, USP45, VWF, WNT10B, WNT3A, XPC

Column: pcbi.1004765.s016.xlsx-A_Reactome_gene_lists-Unnamed_80
Genes (206): ACSS2, AKT2, ALOX5, ASB15, ASIC4, ASNS, ATP9B, BRS3, C9, CALM1, CAMK2G, CCL21, CCRL2, CD247, CD59, CDKN2D, CENPM, CHMP2B, CHMP4A, CNKSR2, CNTN1, COL7A1, COX18, CSF2, CXCL10, CYP4F12, DUSP7, DUSP8, DYNLL1, EDNRB, ELOVL6, EPN1, ERBB4, EXOC8, FANCE, FGF10, FGF17, FGF18, FGF19, FGF2, FGF22, FGF23, FGF5, FGF6, FN1, FRS2, GAA, GAB1, GABRA2, GABRA4, GALR1, GCSH, GNAT3, GNG12, GNG5, GNGT2, GRB2, GRIN2D, H2AB1, H2BC17, H2BC9, H3C1, H3C15, HLA-A, HLA-F, HS3ST5, IFNGR1, IL17RD, IL2, IL2RA, ITPR3, KCNK7, KIF3A, KIF4A, KREMEN2, LAMA3, MCFD2, MED23, MIA2, MLST8, MRPS5, MRPS6, MRPS7, MSL2, MUC5B, MYO1C, NCOA1, NDUFA3, NDUFB7, NECTIN1, NFKBIB, NFYB, NFYC, NGEF, NID1, NMT2, NPSR1, NUP58, OR1D5, ORC5, PAFAH1B1, PAK2, PDGFB, PDGFRB, PDS5A, PHF5A, PI4K2B, PIK3R3, PJA1, PLBD1, PLEC, PLK1, PMAIP1, POLK, POLR2F, POLR2H, POLR2J, PPP1CB, PPP2CA, PPP2R1A, PPP2R1B, PPP2R5B, PRKCA, PSENEN, PSMA5, PSMA6, PSMB2, PSMB7, PSMC1, PSMC3, PSMD1, PSMD11, PSMD12, PSMD14, PSMD8, PSME3, PSMF1, PTGES3, RAE1, RANGAP1, RBBP8, RDH16, RFC2, RFC5, RPL18A, RPL27, RPL32, RPL38, RPLP2, RPS15A, RPS16, RPS24, RPS26, RPS27A, RPS3, RPS3A, RPS4X, RPS5, RPS6, RPS6KA2, RUVBL2, RYK, SCN3A, SDHA, SF3A3, SF3B2, SHC1, SLC17A5, SLC23A2, SLC5A1, SLC6A7, SLC7A5, SPCS3, SPOP, SSR1, SSRP1, STX5, SUDS3, SYT5, TAB2, TAB3, TERF2, TLE4, TMEM216, TNFRSF4, TNIP2, TRIM3, TRMT13, TRPC7, TRPM8, UBA52, UBB, UBC, UBE2K, UBE2N, UBTF, UGDH, UIMC1, UPB1, VCL, WDR1, WNT4, XPA, XRCC4, YWHAB, YWHAE

Column: pcbi.1004765.s016.xlsx-A_Reactome_gene_lists-Unnamed_81
Genes (207): ACY1, AKT3, ALOX5AP, ASB16, ASIC5, ATF3, BEST1, BTC, CALM1, CAP1, CCL23, CD274, CD55, CDKN2A, CDT1, CENPN, CHMP3, CHMP4B, CNTN2, COL8A1, COX19, COXFA4, CREB1, CSF2RA, CTSC, CXCL11, CYP4F2, DUSP8, DUSP9, DYNLL2, EGF, ELOVL7, EPS15, EREG, F2, F5, FANCF, FBF1, FGF16, FGF18, FGF19, FGF2, FGF20, FGF23, FGF3, FGF6, FGF7, FOXO1, FYN, GABRA3, GABRA5, GALE, GALR2, GLDC, GNB1, GNG13, GNG7, GNRH1, GRB10, GRB2, GRIN1, H2AX, H2BC11, H2BC26, H3C1, H4C1, HBEGF, HLA-G, HMGA1, HS3ST6, IFNGR2, IGH, IL2, IL2RA, IL2RB, KCNK9, KIF3B, KIF4B, KNL1, LAMB3, LEF1, LIMK1, MED24, MGAT1, MOV10, MRPS6, MRPS7, MRPS9, MSL3, MUC6, MYO5A, NCOA2, NDUFB8, NECTIN2, NFYC, NOD1, NPAS2, NPM1, NSD2, NUP42, OBSCN, OR1E1, ORC6, P2RY11, PDGFRA, PDPK1, PDS5A, PDS5B, PHYKPL, PI4KA, PJA2, PKP1, PLD1, PLK4, PLOD1, PLRG1, POLL, POLR1H, POLR2G, POLR2K, PPP1R12A, PPP2CB, PPP2R1B, PPP2R5C, PPP2R5D, PPP3CC, PRKCD, PSMA6, PSMA7, PSMB3, PSMB8, PSMC2, PSMC4, PSMD10, PSMD12, PSMD13, PSMD2, PSMD9, PSME4, PTK2, PTPN11, PYCARD, RAE1, RAN, RCC2, RDH5, RFC1, RFC3, RHNO1, RPL19, RPL27A, RPL34, RPL39, RPS10, RPS16, RPS17, RPS25, RPS27, RPS28, RPS3A, RPS4X, RPS4Y1, RPS6, RPS6KA3, RPS7, SCMH1, SCN3B, SCRIB, SDHB, SF3B1, SF3B3, SIRPA, SLC17A6, SLC25A16, SLC5A11, SLC6A8, SLC7A6, SMARCA5, SPOPL, STX1A, SULT1A3, SUPT16H, SUV39H1, TAB3, TERF2IP, TFG, TLR7, TMEM67, TNFRSF6B, TRAF6, TRIM31, TRMT44, TRPV1, UBA52, UBB, UBC, UBE2L6, UBE2V2, UGP2, UPP1, VAMP2, VAV1, VEGFA, WNT5A, XPC, YWHAE, YWHAG

Column: pcbi.1004765.s016.xlsx-A_Reactome_gene_lists-Unnamed_82
Genes (202): ACY3, ALDH1A1, AMACR, ASB17, ASPH, ATF4, BEST2, C3, CAMK2A, CAP2, CCL25, CD28, CDC20, CENPA, CENPO, CEP43, CETN2, CHMP4A, CHMP4C, CNTN6, COL8A2, COX20, CRK, CSF2RB, CTSZ, CXCL12, CYP4F22, DUSP9, DYNLRB1, EGF, EGFR, EP300, EPS15L1, F2R, F8, FANCG, FBXW11, FGF17, FGF19, FGF2, FGF20, FGF22, FGF3, FGF4, FGF7, FGF8, FOXO3, FZD4, GABRA4, GABRA6, GALK1, GALR3, GLS, GNB2, GNG2, GNG8, GNRH2, GRB2, GRIN1, GRIN2A, H2AC18, H2AZ1, H2BC12, H4C1, HCK, HS6ST1, HSP90AA1, HSPA5, IL2RA, IL2RB, IL2RG, IP6K2, KAT2A, KCNMA1, KIF3C, KIF5A, LAMC2, LEO1, LYN, MED25, MGAT2, MRPS7, MRPS9, MTOR, MUC7, MYC, MYO9B, NCOA1, NDUFA6, NDUFB9, NECTIN3, NOD2, NPAS2, NR1D1, NR1H4, NUP107, OCRL, OR1E2, PDE10A, PDGFRB, PDS5B, PHF8, PHLPP1, PI4KB, PIAS4, PLD2, PLEC, PLG, PLK1, PLOD2, POLM, POLR2A, POLR2H, POLR2L, PPP1CB, PPP1R12B, PPP2R1A, PPP2R5A, PPP2R5D, PPP3R1, PRKAA2, PRKCG, PSMA1, PSMA7, PSMB1, PSMB4, PSMB9, PSMC3, PSMC5, PSMD11, PSMD13, PSMD14, PSMD3, PSME1, PSMF1, PTPN11, RAC1, RANBP1, RANBP2, RDH8, RELA, RFC2, RFC4, RICTOR, RMI1, RPL21, RPL28, RPL35, RPL3L, RPS11, RPS17, RPS18, RPS26, RPS27, RPS27A, RPS29, RPS4X, RPS4Y1, RPS5, RPS6KA5, RPS7, RPS8, SCN4A, SDHC, SF3B2, SF3B4, SIRPG, SLC17A7, SLC25A32, SLC5A2, SLC7A7, SMOX, SMURF1, SUFU, SUPT4H1, SUZ12, SYVN1, TANK, TCF7L2, TEX12, TGFA, TIRAP, TLR8, TNFSF11, TRIM34, TRMT5, TRPV2, TTBK2, UBA52, UBB, UBC, UBE2C, UBE2N, UGT1A1, UIMC1, UPP2, VAV2, VEGFB, WNT6, WRN, XPO1, XRCC1

Column: pcbi.1004765.s016.xlsx-A_Reactome_gene_lists-Unnamed_83
Genes (202): ADA, ALDH1A2, AMN, ASB18, ATF6, ATP10A, BEST3, C3AR1, CAMK2B, CARM1, CCL27, CD300A, CDC25C, CENPC, CENPP, CFP, CGA, CHMP4B, CHMP6, CNTNAP1, COL9A1, COX4I1, CRKL, CSK, CXCL13, CYP4F3, DAB2, DYNLRB2, EGF, EGFR, ERBB2, ESRRA, F2RL1, FANCI, FCGR1A, FGF18, FGF2, FGF20, FGF22, FGF23, FGF4, FGF5, FGF8, FGF9, FOLR1, FRS2, FZD5, GABRA5, GABRB1, GALT, GBF1, GLS2, GNAI1, GNB3, GNG3, GNGT1, GNRHR, GRIN1, GRIN2A, GRIN2B, H2AC18, H2AC20, H2BC12L, H2BC13, HRAS, HS6ST2, HSP90AB1, HUWE1, IL2RB, IL2RG, IL3, IRF1, KAT2B, KCNMB1, KIF4A, KIF5B, LGR4, LIMS1, MAPK1, MED26, MGAT3, MRPS9, MRRF, MUCL1, NCK1, NCOA2, NCOR1, NDUFA7, NDUFC1, NECTIN4, NFKB1, NR1D1, NR1H4, NUP133, OPHN1, PAOX, PDE11A, PDPK1, PELI1, PHLPP2, PIK3C2A, PKMYT1, PLD3, PLK1, PLOD3, PMAIP1, PMF1, POLQ, POLR2B, POLR2I, POLR3A, POM121, PPP1R12A, PPP2CA, PPP2R1B, PPP2R5B, PPP2R5E, PRKAB2, PRKCD, PRSS1, PSMA2, PSMA8, PSMB10, PSMB5, PSMC1, PSMC4, PSMC6, PSMD12, PSMD14, PSMD2, PSMD4, PSME2, PTEN, RAC1, RANBP2, RASA1, RELA, RELB, RFC3, RFC5, RGS9, RLN1, RMI2, RPL22, RPL29, RPL35A, RPL4, RPS12, RPS18, RPS19, RPS27, RPS28, RPS3, RPS4Y1, RPS5, RPS6, RPS6KB2, RPS8, RPS9, S100A12, SCN4B, SDHD, SEC13, SF3B3, SF3B5, SLC16A1, SLC17A8, SLC2A1, SLC5A3, SLC7A8, SMS, SMURF2, SUPT5H, TAF1A, TATDN2, TBK1, TERF1, TEX15, TFDP1, TLR1, TLR9, TMED10, TNFSF12, TRIM35, TRMT6, TRPV3, TSHB, TUBA1A, UBA52, UBB, UBC, UBE2D1, UBE2N, UBE2V1, UGT1A3, VAV3, VEGFC, WEE1, WNT7A, XDH, XRN1, YY1

Column: pcbi.1004765.s016.xlsx-A_Reactome_gene_lists-Unnamed_84
Genes (197): ALDH1A3, ANGPTL4, ASB2, ATP10B, ATP5F1A, BEST4, C5, CAMK2D, CCL28, CCNC, CD300C, CDC42, CENPE, CENPQ, CHMP4C, CHMP7, CHRM1, CMAS, COL4A1, COL9A2, COX5A, CSF2, CXADR, CXCL16, CYP4F8, DNAJC6, EGFR, ERBB2, ERBB3, ESRRA, F2RL2, FABP1, FANCL, FGF19, FGF20, FGF22, FGF23, FGF3, FGF5, FGF6, FGF9, FGFR1, FRS3, FTH1, FZD6, GABRA6, GABRB2, GAPDH, GLUD1, GNAI2, GNB4, GNG4, GNGT2, GRIN2A, GRIN2B, GRIN2C, H2AC21, H2BC14, H2BC21, H3-3A, HAUS2, HS6ST3, HSPA1A, IL17RD, IL2RG, IL3, IL3RA, IRF2, ITCH, KCNMB2, KIF4B, KIF5C, LGR5, LIMS2, LSM10, MAPDA, MAPK3, MED27, MGAT4A, MRRF, MTFMT, NCKAP1, NCOR2, NDUFA8, NDUFC2, NFKBIA, NR1H4, NRF1, NSD2, NUP153, OGT, OR1F1, PDE1A, PELI2, PHLPP1, PIK3C2B, PIK3CA, PIK3R2, PLD4, PMF1, POFUT2, POLR2C, POLR2J, POLR3B, POM121, POMC, PPIB, PPP1CC, PPP1R12B, PPP2CB, PPP2R5A, PPP2R5C, PPP3CC, PPP4C, PRKACA, PRKCQ, PRKRA, PRSS2, PSMA1, PSMA3, PSMB1, PSMB2, PSMB6, PSMC2, PSMC5, PSMD1, PSMD13, PSMD2, PSMD3, PSMD5, PSME3, PXN, RAD21, RAG1, RANGAP1, RELA, RFC4, RGS9BP, RHOA, RIPK1, RNF111, RNF168, RPA1, RPL23, RPL3, RPL36, RPL41, RPS13, RPS19, RPS2, RPS27A, RPS29, RPS3A, RPS5, RPS6, RPS7, RPS9, RPSA, S100B, SCN5A, SEH1L, SF3B4, SF3B6, SLC16A3, SLC18A1, SLC2A3, SLC5A4, SLC7A9, SRM, SURF1, TAF1, TAF1B, TERF2, TICAM1, TINF2, TLN1, TLR2, TMED2, TNFSF13, TNIK, TNIP2, TRAT1, TRIM38, TRMT61A, TRPV4, TUBA4A, UBA52, UBB, UBC, UBE2E1, UBE2V1, UGT1A4, VAMP2, VWF, WNT7B, YWHAB, YWHAE

Column: pcbi.1004765.s016.xlsx-A_Reactome_gene_lists-Unnamed_85
Genes (191): ADCY1, ALDH8A1, ANKRD1, ASB3, ATP10D, ATP5F1B, BSND, C5AR1, CAMK2G, CCL5, CCND3, CD300E, CDCA8, CENPF, CENPT, CHMP5, CHRM2, CNIH1, COL4A2, COL4A6, COL9A3, COX5B, CSF2RA, CXCL2, CYP51A1, DAGLA, DNASE2, ELK1, ERBB3, ERBB4, EXOC1, F2RL3, FADS1, FANCM, FGA, FGF2, FGF22, FGF23, FGF3, FGF4, FGF6, FGF7, FGFR1, FGFR2, FTL, FYN, FZD8, GABRB1, GABRB3, GAPDHS, GLUD2, GNAI3, GNB5, GNG5, GPR132, GRIN2B, GRIN2C, GRIN2D, GSK3B, H2AC20, H2AC4, H2BC15, H3C15, HDAC6, HSPG2, IL2, IL3, IL3RA, IL5, IPO5, IRF3, ITGAV, KCNMB3, KIF5A, KIFAP3, LGR6, LSM11, MAGI2, MED30, MGAT4B, MTIF2, MYH2, NCKAP1L, NCSTN, NDUFA9, NDUFS1, NFKBIB, NRF1, NUP155, PAX3, PDE1B, PELI3, PEX11A, PHLPP2, PIK3C2G, PIK3CB, PLD6, PLEKHG2, POLR2D, POLR2K, POLR3C, PPP1CC, PPP2CA, PPP2R1A, PPP2R5B, PPP2R5D, PPP3R1, PPP4R2, PRKACB, PSEN1, PSMA1, PSMA2, PSMA4, PSMB10, PSMB3, PSMB7, PSMC3, PSMC6, PSMD10, PSMD14, PSMD3, PSMD4, PSMD6, PSME4, PTCD3, PTGIS, RAE1, RAG2, RANBP2, RCC1, RFC5, RHO, RIPK2, RNF4, ROCK1, RPA1, RPA2, RPL23A, RPL30, RPL36A, RPL5, RPS14, RPS2, RPS20, RPS28, RPS3, RPS4X, RPS6, RPS7, RPS8, RPSA, RSU1, SAA1, SBSPON, SCN7A, SERPINH1, SF3B5, SGO1, SKP1, SLC16A8, SLC18A2, SLC46A1, SLC5A7, SLC8A1, SMC1A, TACO1, TAF10, TAF1C, TERF2IP, TICAM2, TLR4, TNFSF13B, TNRC6A, TOP3A, TPP1, TRAF6, TRAPPC1, TRIM45, TRNT1, TRPV5, TSC2, TUBB, UBA52, UBB, UBC, UBE2N, UGT1A5, WDR1, WNT8A, YWHAB, YWHAZ

Column: pcbi.1004765.s016.xlsx-A_Reactome_gene_lists-Unnamed_86
Genes (188): ADCY2, AMER1, APOA1, ASB4, ATP11A, ATP5MC1, C5AR2, CAMK4, CCR1, CD24, CD300LB, CDH1, CENPH, CENPU, CHMP6, CHRM3, CLCA1, CNIH2, COL4A3, COLGALT1, COX6A1, CREBBP, CSF2RB, CXCL3, CYP7A1, DAGLB, DNM1, ERBB2, ERBB4, EREG, EXOC2, FASN, FEN1, FGB, FGF20, FGF23, FGF3, FGF4, FGF5, FGF7, FGF8, FGFR2, FGFR3, FPR1, GAB1, GABRB2, GABRG2, GAK, GBE1, GLUL, GNAS, GNG10, GNG7, GPR17, GRB2, GRIN2C, GRIN2D, H2AB1, H2AC6, H2BC17, H2BC21, H2BC26, HAVCR2, HSP90AA1, HYAL1, IL2RA, IL3RA, IL5, IL5RA, IRF4, ISG15, ITGB5, KCNMB4, KIF5B, KLC1, LRP5, MAGOH, MAPK11, MED31, MGAT4C, MTIF3, MTRF1L, MYH9, NCKIPSD, NDUFAB1, NDUFS2, NEURL1, NFKBIE, NUP160, PDE2A, PEX11A, PHF20, PIK3C3, PIK3CA, PIK3CD, PLEKHG5, PLIN2, PNPLA2, POLR2E, POLR2L, POLR3D, PPP2CA, PPP2CB, PPP2R1B, PPP2R5C, PPP2R5E, PPP5C, PRKACG, PRKCD, PSMA2, PSMA3, PSMA5, PSMB11, PSMB4, PSMB8, PSMC4, PSMD1, PSMD11, PSMD2, PSMD4, PSMD5, PSMD7, PSMF1, PTGS1, RAN, RANGAP1, RHNO1, RIPK3, RLBP1, RNF8, RNGTT, ROCK2, RPA2, RPA3, RPL24, RPL31, RPL37, RPL6, RPS15, RPS20, RPS21, RPS27A, RPS29, RPS3A, RPS4Y1, RPS7, RPS8, RPS9, SARM1, SCN8A, SEMA5A, SF3B6, SGO2, SLC1A1, SLC3A2, SLC52A3, SLC5A9, SLC8A2, SNRNP200, SPP1, SRC, TAF11, TAF1D, TERT, TESK1, TIMMDC1, TLL1, TLR3, TLR6, TNFSF14, TNRC6B, TRAPPC10, TRIM46, TRPV6, TSEN15, TSFM, TSPYL2, TUBB4A, UBA52, UBC, UBE2I, UBE2V1, UGT1A6, ULK3, VAV1, WNT8B, YWHAE, ZFP36

Column: pcbi.1004765.s016.xlsx-A_Reactome_gene_lists-Unnamed_87
Genes (187): ADCY3, AMOT, APOA2, ASB5, ATP11B, ATP6AP2, CALCA, CAPZA1, CCR10, CD300LD, CD36, CDKN1B, CENPI, CEP131, CHMP7, CHRM4, CLCA2, CNIH3, COL4A4, COLGALT2, COX6B1, CRYBA4, CSK, CXCL5, CYP7B1, DGKA, DNM2, ERBB3, EREG, EXOC3, F2, FDFT1, FGA, FGF1, FGF22, FGF3, FGF4, FGF5, FGF6, FGF8, FGF9, FGFR3, FGFR4, FPR2, GAB2, GABRB3, GABRG3, GBF1, GCK, GEN1, GNAT1, GNG11, GNG8, GOT1, GPR4, GRIN1, GRIN2D, H2AC7, H2AX, H2BC18, H3-4, H3C1, HBEGF, HYAL2, IFT25, IL2RB, IL5, IL5RA, IQGAP1, IRF5, KCNN1, KEAP1, KIF5C, KLC2, KPNA1, LRP6, MAPK12, MAPK3, MED4, MGAT5, MTFMT, MYO10, NDUFAF2, NDUFS3, NEURL1B, NR4A1, NUP188, OR1G1, PAK1, PDE3A, PIK3CA, PIK3CB, PIK3R1, PIK3R4, PLIN2, PNPLA3, POLR2F, POLR3E, POM121, PPARA, PPP2CB, PPP2R1A, PPP2R2A, PPP2R5D, PRKAG2, PRKCQ, PRKDC, PSMA1, PSMA3, PSMA4, PSMA6, PSMB2, PSMB5, PSMB9, PSMC5, PSMD10, PSMD12, PSMD3, PSMD5, PSMD6, PSMD8, PTCD3, PTCH1, RAC1, RANBP2, RB1, RBBP7, RCC2, RMI1, RNMT, RPA1, RPA3, RPE65, RPL26, RPL32, RPL37A, RPL7, RPS15A, RPS19BP1, RPS21, RPS23, RPS27A, RPS3, RPS4X, RPS5, RPS8, RPS9, RPSA, RXRA, SCN9A, SDC2, SEMA5B, SIGIRR, SKA1, SKP1, SLC1A2, SLC5A6, SLC6A1, SLC7A10, SLC8A3, SMC1A, SNRNP40, SYK, TAF12, TBP, TIMP1, TINF2, TLL2, TLR4, TNFSF15, TNIP2, TNRC6C, TRAPPC2, TRIM48, TSC22D3, TSEN2, TUBB4B, TUFM, UBB, UGT1A7, UQCR10, VANGL2, VASP, WFS1, WNT9A, YWHAG, ZFP36L1

Column: pcbi.1004765.s016.xlsx-A_Reactome_gene_lists-Unnamed_88
Genes (184): ADCY4, AMOTL1, APOA4, ASB6, ATP11C, ATP6V0D1, CALCB, CAPZA2, CCR2, CD300LF, CD72, CENPA, CEP135, CHRM5, CHUK, COL4A5, COL7A1, COMP, COX6C, CPAP, CUL2, CUL3, CXCL6, CYP8B1, DGKB, DTNBP1, ERBB4, EXOC4, F2R, FGA, FGB, FGF10, FGF23, FGF4, FGF5, FGF6, FGF7, FGF9, FGFR1, FGFR4, FGG, FHL2, FPR3, GABRG2, GABRQ, GCKR, GJA1, GNAT2, GNG12, GNGT1, GOT2, GPR65, GPS1, GRB2, GRIN2A, H2AC14, H2AZ1, H3C15, H4C1, HBEGF, HCK, HMGA1, HRAS, HYAL3, IFT122, IGL, IL2RG, IL5RA, IL6, INPP5D, IQGAP1, IRF6, IRS1, KCNN2, KIF9, KLC3, KLHL13, KPNA2, MAPK13, MBD2, MED6, MEN1, MIA3, MTIF2, MYO1C, NDUFAF3, NDUFS4, NOTCH1, NRAS, NUP205, OR1I1, PDE3B, PIK3CB, PIK3CD, PIK3R2, PLCG2, PNPLA8, POLR2G, POLR3F, PPARA, PPARG, PPIA, PPP2R1A, PPP2R1B, PPP2R5E, PRKACA, PRKAR1A, PSMA1, PSMA2, PSMA4, PSMA5, PSMA7, PSMB3, PSMB6, PSMC1, PSMC6, PSMD11, PSMD13, PSMD4, PSMD6, PSMD7, PSMD9, PTK2, RAC2, RAD1, RBX1, RFC1, RMI2, RPA2, RPL26L1, RPL34, RPL38, RPL7A, RPS16, RPS23, RPS24, RPS27, RPS27A, RPS3A, RPS4Y1, RPS6, RPS6KA1, RPS9, RPSA, RPTOR, RUVBL1, SAG, SDCBP, SEC11A, SEH1L, SKA2, SKP1, SLC1A3, SLC6A11, SLC7A11, SLC8B1, SMOX, SNRNP200, SNRNP70, SPON1, TAB1, TAB2, TAF13, TCN1, TDG, TIMP2, TNFSF18, TNIP2, TNRC6A, TP53, TRAF6, TRAPPC2L, TRIM5, TSEN34, TTYH1, TUBG1, UBC, UGT1A8, UQCR11, WIPI1, WNT1, WNT9B, WRAP53, YWHAH

Column: pcbi.1004765.s016.xlsx-A_Reactome_gene_lists-Unnamed_89
Genes (183): ADCY5, AMOTL2, APOA5, ASB7, ATP12A, CALCR, CARD11, CCR3, CD300LG, CDC42, CENPC, CENPK, CEP152, CLCA4, CLTA, CNR1, COL6A1, COX7A2L, CRTAP, CSNK1D, CXCL8, DAB2IP, DGKD, DPEP1, EREG, EXOC1, EXOC5, F2RL1, FGB, FGF1, FGF16, FGF3, FGF5, FGF6, FGF7, FGF8, FGFR1, FGFR2, FGG, FN1, G0S2, GABRG3, GABRR1, GAL, GJA10, GLB1, GNAT3, GNG13, GNGT2, GPR68, GPT, GRIN2B, GSK3A, GTF2H1, H2AC18, H2AC25, H2BC1, H2BC12L, HGF, HMGA2, HRAS, IDS, IFT140, IGF1, IL17RD, IL3, IL6R, INPP5D, INPPL1, IQGAP1, IRF7, IRS1, IRS2, ITGA4, KCNN3, KIFAP3, KLC4, KLHL20, KPNA3, MAPK14, MBD3, MED7, MLEC, MTIF3, MYC, MYO5A, NDUFAF4, NDUFS5, NOTCH2, NRG1, NUP210, OR1J1, PDE4A, PIK3CD, PIK3R1, PIK3R3, POLR2H, POLR3G, PPARG, PPARGC1A, PPP2CA, PPP2R1B, PPP2R2A, PPP2R2D, PRKAR1B, PRKAR2B, PSIP1, PSMA2, PSMA3, PSMA5, PSMA6, PSMA8, PSMB4, PSMB7, PSMC2, PSMD1, PSMD12, PSMD14, PSMD5, PSMD7, PSMD8, PSME1, PTDSS1, RAC1, RAC3, RAD17, RFC2, RNF168, RPA3, RPGRIP1L, RPL27, RPL35, RPL39, RPL8, RPS17, RPS24, RPS25, RPS4X, RPS5, RPS6KA2, RPS7, RPSA, RUVBL1, RUVBL2, SDC1, SEC11C, SEC13, SEH1L, SH3GL2, SHB, SLC1A4, SLC6A12, SLC7A5, SLC9A1, SMC1A, SNRNP25, SNRPA, SOCS1, SPON2, TAB2, TAF1L, TARBP2, TBXAS1, TCN2, TET1, TLL1, TNFSF4, TNRC6B, TRA, TRAF3, TRAPPC3, TRIM6, TSEN54, TTYH2, TXN, UBA52, UBE2N, UGT1A9, UQCRB, WNT11, XBP1, YWHAE, YWHAQ

Column: pcbi.1004765.s016.xlsx-A_Reactome_gene_lists-Unnamed_90
Genes (187): ADCY6, ANGPT1, APOB, ASB8, ATP13A1, B2M, CALCRL, CARD9, CCR4, CD33, CDH15, CENPE, CENPL, CEP164, CLCN1, CNR2, CNTRL, COL6A2, COX7B, CTRB1, CXCL9, CYCS, DGKE, DLG4, DPEP2, EXOC2, EXOC6, F2RL2, FASLG, FGA, FGF1, FGF10, FGF17, FGF4, FGF6, FGF7, FGF8, FGF9, FGFR2, FGFR3, FN1, FOXO1, GABRQ, GABRR2, GALR1, GJA3, GK, GLB1L, GNAZ, GNG2, GPRC6A, GPT2, GRIA1, GRIN2C, GSK3B, GTF2H2, H2AC20, H2BC26, H2BC3, H3-3A, HRAS, ID1, IDUA, IFT172, IGF1R, IGLL5, IL17RD, IL2, IL3RA, IL6ST, INPPL1, IQGAP1, IRF8, IRS1, IRS2, ITGA2B, ITGAL, KCNN4, KIFC1, KLHL21, KPNA4, LGMN, MAPK8, MED8, MIA2, MNAT1, MOGS, MTRF1L, MYO9B, NDUFAF5, NDUFS6, NOTCH3, NRG2, NUP214, OR1J2, PDE4B, PIK3CG, PIK3R2, PIP5K1B, POLR2I, POLR3GL, PPARGC1A, PPARGC1B, PPP2CB, PPP2R2A, PPP2R5A, PRKACA, PRKAR2A, PRKCA, PSMA3, PSMA4, PSMA6, PSMA7, PSMB1, PSMB5, PSMB8, PSMC3, PSMD10, PSMD13, PSMD2, PSMD6, PSMD8, PSMD9, PSME2, PTDSS2, PTEN, RAB8A, RACGAP1, RAD50, RAE1, RANBP2, RFC3, RNF4, RPL27A, RPL35A, RPL3L, RPL9, RPS18, RPS25, RPS26, RPS27A, RPS4Y1, RPS6, RPS6KA3, RPS8, SAP130, SDC2, SEC61A1, SEH1L, SERPINH1, SLC1A5, SLC6A13, SLC7A6, SLC9A2, SMC3, SNRNP35, SNRPA1, SPTA1, SRC, SSRP1, SUMO1, SYK, TAB1, TAB3, TAF2, TDRD1, TET2, THTPA, TLL2, TNRC6C, TRAF6, TRAPPC4, TRB, TRIM62, TTYH3, TYW1, UBA52, UBB, UBE2V1, UGT2A1, UPF1, UQCRC1, VEGFD, WNT4, YIF1A, YWHAG, YWHAZ

Column: pcbi.1004765.s016.xlsx-A_Reactome_gene_lists-Unnamed_91
Genes (179): ADCY7, AFDN, ANXA1, APOC2, ASB9, ATP13A2, B3GLCT, CALM1, CASP1, CCR5, CD34, CDH2, CENPF, CENPM, CEP192, CLCN2, COL6A3, COX7C, CPSF4, CRH, CTRB2, CTSA, CXCR1, DEDD2, DGKG, DNAL4, DPEP3, EXOC3, EXOC7, F2RL3, FGB, FGF10, FGF16, FGF18, FGF5, FGF7, FGF8, FGF9, FGFR1, FGFR3, FGFR4, FLT1, FOXO3, FRS2, GABRR1, GABRR3, GALR2, GJA4, GK2, GLCE, GNB1, GNG3, GRHPR, GRIA2, GRIN2D, GRK5, GTF2H3, H2BC21, HBEGF, HDAC1, HMG20B, IFNB1, IFT20, IGF2, IKBKB, IL2, IL2RA, IL5, IQGAP1, IRF9, IRS1, IRS2, ITGA2B, ITGB1, ITGB3, KCNQ1, KERA, KLC1, KLHL9, KPNA5, MEN1, MPDU1, MTA1, NCK1, NCOR2, NDUFAF6, NDUFS7, NOTCH4, NRG3, NUP35, OR1J4, OSBPL1A, PDE4C, PIK3R1, PIK3R3, POLR2J, POLR3H, PPARGC1B, PPP2CA, PPP2R1A, PPP2R5A, PPP2R5B, PRKAR2B, PRKCB, PSMA4, PSMA5, PSMA7, PSMA8, PSMB10, PSMB6, PSMB9, PSMC4, PSMD11, PSMD14, PSMD3, PSMD7, PSMD9, PSME1, PSME3, PTCD3, PTPMT1, PTPN11, RAD51, RALBP1, RAN, RANGAP1, RBBP4, RFC4, RGL1, RNF8, RPL28, RPL36, RPL4, RPLP0, RPS19, RPS26, RPS27, RPS5, RPS6KA5, RPS7, RPS9, RTEL1, SDC3, SEC61A2, SGO1, SIRT1, SKP1, SLC1A6, SLC6A14, SLC7A7, SLC9A3, SNRNP40, SNRPB, SPC24, SPTAN1, ST3GAL1, SUMO2, SUPT16H, SUPT20H, TAB2, TAF3, TDRD12, TET3, TIAM1, TPK1, TPSAB1, TRAF2, TRAF6, TRAPPC5, TRIM68, TYW3, UBA52, UBB, UBC, UGT2B10, UQCRC2, VAV1, WNT5A, ZBTB17

Column: pcbi.1004765.s016.xlsx-A_Reactome_gene_lists-Unnamed_92
Genes (178): ADCY8, AP2A1, APOC3, ATF1, ATP13A4, B3GNT2, CAMK2A, CASP10, CCR6, CD36, CDH4, CENPH, CENPN, CEP250, CLCN3, COL6A5, COX8A, CPSF6, CRHR1, CTSB, CTSC, CXCR2, DGKH, DNAJB1, DNM1, ELP1, EPHX1, EXOC4, EXOC8, FFAR1, FGF1, FGF16, FGF17, FGF19, FGF6, FGF8, FGF9, FGFBP1, FGFR1, FGFR2, FGFR4, FGG, FLT4, FOXO4, FRS3, GABRR2, GAD1, GALR3, GJA5, GK3, GNB2, GNG4, GNS, GRIA3, GRM1, GSTZ1, GTF2H4, H2BC5, H3C15, HBEGF, HDAC1, HECW1, IFT22, IGFBP7, IGL, IKBKG, IL17RD, IL2RA, IL2RB, IL5RA, IRS1, IRS2, ISG15, ITGA2B, ITGB2, ITGB3, JAK1, KCNQ2, KLC2, KPNA7, LNPEP, LUM, MLST8, MPI, MTA2, NCKAP1, NDUFAF7, NDUFS8, NRG4, NUMB, NUP37, OR1K1, PALS1, PDE4D, PIK3R2, POLR2K, POLR3K, PPP2CB, PPP2R1B, PPP2R5B, PPP2R5C, PRKCA, PSMA5, PSMA6, PSMA8, PSMB1, PSMB11, PSMB7, PSMC1, PSMC5, PSMD12, PSMD2, PSMD4, PSMD8, PSME1, PSME2, PSME4, PTEN, RAB1A, RAB7A, RAB8A, RAD51AP1, RANBP1, RASGRF2, RCC2, RFC5, RGL1, RICTOR, RORA, RPA1, RPL29, RPL36A, RPL41, RPLP1, RPS2, RPS27, RPS27A, RPS6, RPS8, RPSA, S100A12, SDC4, SEC61B, SGO2, SIRT6, SLC1A7, SLC44A1, SLC6A15, SLC7A8, SLC9A4, SMO, SNRNP48, SNRPB2, SPC25, SPTB, ST13, ST3GAL2, SUMO3, SUPT3H, SUPT4H1, TAB3, TAF4, TDRD6, TRAF3, TRAF6, TRAPPC6A, TRIM8, TSFM, TTF1, TYW5, UBA3, UBB, UBC, UBE2N, UGT2B11, UQCRFS1, VAV2, WNT5B

Column: pcbi.1004765.s016.xlsx-A_Reactome_gene_lists-Unnamed_93
Genes (174): ADCY9, AP2A2, APOE, ATF2, ATP13A5, B3GNT3, CAMK2B, CASP2, CCR7, CD3D, CDK19, CENPI, CENPO, CEP290, CLCN4, COL6A6, CPSF1, CREB1, CRHR2, CTSD, CTSZ, CXCR3, DGKI, DNAJB6, DNM2, ESD, EXOC5, FBF1, FFAR2, FGF10, FGF17, FGF18, FGF2, FGF7, FGF9, FGFBP2, FGFR1, FGFR2, FGFR3, FGG, FN1, FRS2, FYN, GABRR3, GAD2, GHRL, GJA8, GLIPR1, GNB3, GNG5, GOT1, GRIA4, GRM5, GTF2H5, H2AC4, H2BC26, H2BC9, HAAO, HDAC10, HRAS, IFT27, IL17RD, IL1A, IL2, IL2RB, IL2RG, ING3, INPP5D, IRS1, IRS2, ISG20, ITGA2B, ITGB3, ITGB7, ITPR1, JAK1, JAK2, KCNQ3, KLC3, KPNB1, LRR1, LYVE1, MT-CO1, MTA3, MVD, NCK1, NCKAP1L, NDUFB1, NDUFV1, NUP43, OR1L1, PDE7A, PDGFA, PIK3R3, POFUT1, POLR1F, POLR2L, POLRMT, PPP2R1A, PPP2R5C, PPP2R5D, PSMA6, PSMA7, PSMB1, PSMB10, PSMB2, PSMB8, PSMC2, PSMC6, PSMD13, PSMD3, PSMD5, PSMD9, PSME2, PSME3, PSMF1, PTPN11, RAB1B, RACGAP1, RAD51B, RANBP2, RAP1A, RBBP4, RHOA, RORA, RPA1, RPA2, RPL3, RPL37, RPL5, RPLP2, RPS20, RPS27A, RPS28, RPS6KB2, RPS7, RPS9, RXRA, S100B, SDCCAG8, SDR9C7, SEC61G, SKA1, SLC20A1, SLC44A2, SLC6A18, SLC7A9, SLC9A5, SLX1A, SNRNP70, SNRPD1, SPDL1, SPTBN1, ST3GAL3, SUFU, SUPT5H, SUPT7L, TAF4B, TANK, TCEA1, TDRD9, TNFRSF21, TRAPPC6B, TRAT1, TUFM, UBA3, UBA52, UBC, UBE2V1, UGT2B15, UQCRH, URM1, VAV3, VCAM1

Column: pcbi.1004765.s016.xlsx-A_Reactome_gene_lists-Unnamed_94
Genes (176): ADH1A, AP2B1, APOF, ATG12, ATP1A1, B3GNT4, CAMK2D, CASP4, CCR8, CD3E, CDK4, CENPK, CENPP, CEP41, CEP43, CLCN5, COL9A1, CPSF2, CREBBP, CTSG, CX3CL1, CXCR4, DAD1, DGKK, DNAJC2, DNM3, EXOC6, FDX1, FFAR3, FGF16, FGF18, FGF19, FGF20, FGF8, FGFBP3, FGFR1, FGFR2, FGFR3, FGFR4, FN1, FOXO1, FRS2, FRS3, GAD1, GHSR, GJA9, GLS, GNB4, GNG7, GOT2, GPAM, GRB2, GRIK1, GRP, H2AC6, H2AX, H2BC11, H3-4, HAL, HDAC11, HSPB1, IFT43, IGLL5, IL18, IL2RA, IL2RG, IL3, IL6, ING4, INPPL1, IRS2, ITGA2B, ITGB3, ITPR2, JAK1, JAK2, JAK3, KCNQ4, KIR2DL1, KLC4, LCK, LRRC41, MT-CO2, MTERF1, NAGLU, NANP, NCK2, NCKIPSD, NDUFB10, NDUFV2, NUP50, OR1L3, PDE7B, PDGFB, PIK3R4, POGLUT1, POM121, POU2F1, PPP2R1B, PPP2R5D, PPP2R5E, PSMA7, PSMA8, PSMB10, PSMB11, PSMB3, PSMB9, PSMC3, PSMD1, PSMD14, PSMD4, PSMD6, PSME1, PSME3, PSMF1, PTPN11, PXN, RAB2A, RAD51C, RANGAP1, RAPGEF3, RB1, RHOA, RHOB, RILP, RPA2, RPA3, RPL30, RPL37A, RPL6, RPN1, RPS21, RPS27A, RPS28, RPS29, RPS8, RPSA, RXRA, SAA1, SFI1, SKA2, SLC20A2, SLC24A1, SLC27A1, SLC44A3, SLC6A19, SLC9A6, SLX4, SNRPA, SNRPD2, SOS1, SPCS1, SPTBN2, ST3GAL4, STAG1, TADA1, TAF1, TAF5, TBK1, TDRKH, TFPT, THEM4, TPR, TRAPPC9, TTC21B, UBA52, UBB, UBE2D1, UBTF, UGT2B17, UNC79, UQCRQ, VEGFA, WAS, WDR4, XPO1

Column: pcbi.1004765.s016.xlsx-A_Reactome_gene_lists-Unnamed_95
Genes (170): ADH1B, AP2M1, ARF1, ATG5, ATP1A2, B3GNT5, CAMK2G, CARMIL1, CASP8, CAVIN1, CCR9, CD3G, CDK5, CENPL, CENPQ, CEP57, CLCN6, COL9A2, CPSF3, CSF2RA, CTSK, CX3CR1, CXCL8, CXCR5, DDOST, DGKQ, DNAJC7, DUSP1, EXOC7, FDX2, FGA, FGF17, FGF19, FGF2, FGF22, FGF9, FGFR1, FGFR2, FGFR3, FGFR4, FGG, FOS, FOXO3, FRS3, FYN, GABPA, GAD2, GJB1, GLS2, GNB5, GNG8, GPAT2, GPC1, GPER1, GRIK2, GRIN1, GRPR, H2AC7, H2BC12, H2BC12L, HAO1, HDAC2, IFT46, IGF2BP1, IL1A, IL2RB, IL3, IL3RA, INCENP, ING5, IQGAP1, ITGB3, ITPR1, ITPR3, JAK1, JAK2, JAK3, KBTBD7, KCNQ5, KIR2DL2, LIG1, LRSAM1, MT-CO3, NANS, NCAN, NCBP1, NDUFB11, NDUFV3, NPHS1, NUP54, OR1L4, PAK1, PDE8A, PDGFRA, PIK3R5, PPP2R5A, PPP2R5E, PRPF19, PSEN2, PSMA1, PSMA8, PSMB1, PSMB11, PSMB2, PSMB4, PSMC1, PSMC4, PSMD10, PSMD2, PSMD5, PSMD7, PSME2, PSME4, RAD51D, RAE1, RAPGEF4, RB1, RBSN, RCC1, RFC1, RHOBTB1, RHOC, RICTOR, RPA3, RPL31, RPL38, RPL7, RPN2, RPS23, RPS27A, RPS29, RPS3, RPS9, SAR1B, SARM1, SDCCAG8, SIN3A, SKP1, SLC22A1, SLC44A4, SLC6A2, SLC9A7, SMARCD3, SMC1A, SNRPA1, SNRPD3, SPCS2, SPIDR, SPN, SPTBN4, ST6GAL1, STAG2, STRA6, TADA2A, TAF10, TAF6, TICAM1, TNRC6A, TULP3, UBA52, UBB, UBC, UBE2D2, UGT2B28, UHRF1, UNC80, USO1, WASF1, WASL, XPOT

Column: pcbi.1004765.s016.xlsx-A_Reactome_gene_lists-Unnamed_96
Genes (171): ADH1C, AP2S1, ARF3, ATG7, ATP1A3, B3GNT6, CAMK4, CASP9, CD4, CDC42, CDK5R1, CENPM, CENPT, CEP63, CLCN7, COL9A3, CPSF4, CSF2RB, CTSL, CXCL1, CXCR6, DERL2, DGKZ, DUSP10, DYNLL1, EXOC8, FDXR, FGB, FGF18, FGF2, FGF20, FGF23, FGFR1, FGFR2, FGFR3, FGFR4, FGG, FN1, FOXO1, FOXO4, FYN, GAB1, GABPB1, GJA10, GJB2, GLUL, GNG10, GNGT1, GPC2, GPD1, GPR37, GRIK3, GRIN2A, H2AC14, H2BC13, HCRT, HDAC3, HDC, HERC2, IFT52, IL17RD, IL1B, IL2RG, IL3RA, IL5, IRS1, ITGB3BP, ITPR2, JADE1, JAK1, JAK2, JAK3, JUN, KBTBD7, KCNS1, KIR2DL3, KIT, KPNA1, LIG4, LTN1, MAFF, MTOR, NAPA, NCBP2, NDST1, NDUFB2, NTN1, NUP62, OR1L6, PDE8B, PDGFRB, PIK3CA, PIK3R6, POLR1H, PPP2R5B, PRPF4, PSENEN, PSMA1, PSMA2, PSMB1, PSMB10, PSMB2, PSMB3, PSMB5, PSMC2, PSMC5, PSMD11, PSMD3, PSMD6, PSMD8, PSME3, PSMF1, RAD52, RANBP2, RBBP4, RELA, RFC2, RHOBTB2, RHOD, RNGTT, RPA1, RPL32, RPL39, RPL7A, RPS10, RPS24, RPS27A, RPS3, RPS3A, RPS6KB2, RPSA, RTEL1, SCO1, SEC13, SFI1, SIGIRR, SIN3B, SLC22A11, SLC25A4, SLC44A5, SLC6A20, SLC9A8, SMC2, SNRPB, SNRPE, SP1, SPCS3, SPTBN5, SRC, SSNA1, ST6GALNAC2, SUMO1, TADA2B, TAF11, TAF9, TAOK1, TICAM2, TNRC6B, TSLIG1, TTR, UBA52, UBB, UBC, UBE2D1, UBE2D3, UGT2B4, VCP, WASF2, WNK1, YES1, YKT6
